Paper: PMC3077923
Gene lists read by software from the paper's tables and supplementary files (Rummagene). Names were converted to human gene symbols, whatever the organism studied; row order is not kept.

Column: v1.xml-Table_2-Kinase
Genes (8): FLT3, HCK, LYN, FGR, ABL1, KDR, TEK, SRC
